Paper: PMC8180064
Gene lists read by software from the paper's tables and supplementary files (Rummagene). Names were converted to human gene symbols, whatever the organism studied; row order is not kept.

Column: 13287_2021_2380_MOESM1_ESM.docx-0-Antigen
Caption: we performed flow cytometric analysis of cells from enzymatically digested human fetal liver tissues (**1**)  Additional file 1: Table S1. Antibodies used in this study. Figure S1. A. Phenotypic hematopoietic stem and progenitor cells (HSPCs, CD45+CD34+) were found to represent 5.4 ± 0.4 % (n = 3 donors, mean ± SEM) of total liver cells. B. Representative flow cytometry profiles of (i) hESC- HPCs with isotype controls, (ii-v) fresh total cell tissue suspension from fetal human kidney(ii), heart(iii), lung(iv) and liver(v) stained with markers for HPCs. C. Multiple hematopoietic cell types were identified including (a) polychromatic normoblasts, (b) orthochromic normoblasts, (c) polychromatic erythrocytes, (d) promyelocytes, (e) myelocytes, (f) metamyelocytes (g) polymorphonuclear neutrophils, (h) eosinophils, (i) monocytes, (j) basophils, and (k) macrophages (scale bar: 10 m). D. Flow cytometry profiles of the colonies stained with erythroid and myeloid markers. Figure S2. A. Bright field image of E4ORF1 transduced liver ECs (i) and heart ECs (ii) cultured with and without serum media. Scale bar: 200 m. (iii) Ectopic expression of E4ORF1 in liver ECs (E4LECs), HUVECs (E4ECs), and cardiac ECs (E4CECs) compared with E4ECs was confirmed using a reverse-transcription quantitative PCR (RT-qPCR) ( n =3 donors, mean ± SEM) B. Comparison of mRNA expression of selected genes for primary and E4ORF1 transfected heart and liver endothelial cells for liver endo-specific genes. (n = 3, mean ± SEM, * p ≤ 0.05, **p ≤ 0.01, ***p ≤ 0.001). Figure S3. E4LECs were transduced with lentiviral vectors containing WNT5A (WNT5A-IRES-GFP) under the control of CMV promoter (i) FACS sorting scheme for GFP positive cells. (ii) Representative images of sorted GFP+ E4LECs. Scale bar: 0.5 mm. B. Knockdown of WNT5A on E4LECs. (i) RT-qPCR confirms WNT5A knockdown on E4LECs after transduction with pGIPZ lentiviral shRNA against WNT5A (n = 3 donors, mean ±SEM, * p ≤ 0.05) (ii) Schematic diagram for preparation of KD E4LECs and co-culture with liver HPCs for 10 days. C. Overexpression of WNT5A on E4ECs. (i)RT-qPCR confirms that WNT5A is overexpressed in E4ECs transduced with lentiviral vector that encodes blasticidin resistance genes and WNT5A gene. (n = 3, mean ± SEM, * p ≤ 0.05) (ii) Schematic diagram of E4ECs co-cultured with liver HPCs for 10 days. D. RT-qPCR showed that WNT5A knockdown on E4LECs led to non-significant changes in EC gene expression including PCNA, DLL4, MMP10, NOS3 and VEGFR2 (n = 3 donors, mean ±SEM). Figure S4. The role of soluble WNT5A on ECs and HPCs. A-B. Immunostaining of E4ECs culture at 0 or 100ng/mL WNT5A (A) and E4LECs at 0 or 10 ng/mL neutralization antibody for WNT5A (B) for 24 hours. Red: VE-Cad, and Magenta: F-actin. C-D. Quantification of Ki67+ cells (C) and expression of genes (D) for both ECs before and after respective treatments. E-F. Phenotyping (E-F) of stromal free culture of CD43+CD45-CD144- cells with or without WNT5A and CFU analysis (G)  [...]
Genes (8): CD34, CD5, CD7, CDH5, GYPA, PTPRC, SPN, TFRC
